Paper: PMC11311038
Source: Rummagene, which extracts columns of genes from supplementary tables. Genes are given as human symbols even where the study used another organism, and not in the table's order.

Column: animals-14-02281.nxml-Table_2-Gene
Genes (13): ACTB, BAK1, BCL2, BMP2, BMP6, BMP7, CASP3, CASP9, RUNX2, SOX9, TNFRSF11A, TNFRSF11B, TNFSF11
